Paper: PMC4164222
Source: Rummagene, which extracts columns of genes from supplementary tables. Genes are given as human symbols even where the study used another organism, and not in the table's order.

Column: v1.xml-TABLE_1-Gene
Genes (9): MMP1 CDH11 POSTN TNC MAL MIF FABP5 TGM3 SPARC
